Paper: PMC12141619
Source: Rummagene, which extracts columns of genes from supplementary tables. Genes are given as human symbols even where the study used another organism, and not in the table's order.

Column: 41467_2025_60583_MOESM1_ESM.pdf-13-Unnamed_0
Genes (30): ARF4, ARF6, ARHGAP1, ARPC5L, ATP6V0A1, C19orf47, CCN1, CHMP1B, DHCR24, DIAPH3, DNAJC21, DTD1, ERO1A, FBXL18, GLB1, KAT7, METTL2B, NHERF1, NRDC, OAS3, PAF1, PCBD1, PPP3CA, PSMB3, SPECC1, TAF4, TTK, TUBB4A, UBAP2, USO1

Column: 41467_2025_60583_MOESM1_ESM.pdf-14-PGLS
Genes (31): ALOXE3, APMAP, ATG2B, BUD31, CPSF1, CSTF1, DHX29, DNAJB11, DNAJC9, GAPVD1, GNL1, KDM1A, LCAT, LSM12, MAP4K4, MYOF, NARF, NELFB, NRP1, OGA, OSBPL10, OTUB1, RPS19BP1, RXRB, SIRT6, SLC4A1, SMARCA4, STRN, UBR5, WASHC5, ZMAT2

Column: 41467_2025_60583_MOESM1_ESM.pdf-15-Unnamed_0
Genes (34): ADAT3, AKR1A1, ARHGDIB, CDK7, CEP97, CSNK1A1, DDX18, ELOA, EML4, GLRX, GTF2H1, H1-0, H1-3, HSPA1L, LLGL1, MEF2D, MVP, OARD1, PAIP1, PEF1, PKN3, PRRC2C, PSMD5, PSMD6, PSME2, SEC23IP, SLC4A1AP, SRGAP2, STAT3, TDP2, TJP2, TTC4, UGGT1, ZMIZ2

Column: 41467_2025_60583_MOESM1_ESM.pdf-16-TSEN34
Genes (26): ACOT7, C11orf98, CRTC3, DDX20, DHRS9, ELANE, GIGYF2, GMPPA, HK1, HMGCS1, HPSE, INTS3, JADE3, LAMB3, MAPK3, MCL1, MEMO1, PITHD1, PSMD3, SCYL1, SETMAR, TAF5, TBL1XR1, TES, UBA3, VPS33A

Column: 41467_2025_60583_MOESM1_ESM.pdf-17-CWC25
Genes (32): ANXA4, CCDC174, COPS4, CSNK2B, CUL4A, DHX34, FAF1, GDPD3, GRK5, HEXIM1, ISG20, JAK1, KIF18A, LIG1, NAPRT, NEMF, NOL7, PABPN1, PCF11, PIP4K2B, PPIH, PQBP1, RNF40, SOD1, SRSF9, SUZ12, TCEANC2, TSEN54, UBE2T, UCHL1, USP16, USP54

Column: 41467_2025_60583_MOESM1_ESM.pdf-18-Unnamed_1
Genes (30): ANXA3, CDH1, CHD4, DNAJC10, EIF3M, ELL, FAM204A, IMPDH1, MBNL2, MED24, NIBAN2, ORC2, PCBP3, PCMTD1, PFKM, PGAM5, PLCB3, PPP1R9B, PPP5C, PTPN11, RAD21, RNF20, RPS6KA4, SCAF8, SHC1, SMAD3, TBCC, TOMM34, TRIM33, TSEN2

Column: 41467_2025_60583_MOESM1_ESM.pdf-19-Unnamed_1
Genes (30): A2ML1, BCHE, CIAPIN1, DDB1, DSTN, FCN3, GPLD1, KIF5B, KRT34, KRT79, LPO, MORF4L1, MSRB2, MST1, NCCRP1, NUMB, OAS1, OLFM1, PAPSS2, PRG4, PRSS56, PSMD11, QSOX1, RPS23, RSRC1, SMC3, SORBS2, THBS1, WDR47, ZNF622

Column: 41467_2025_60583_MOESM1_ESM.pdf-20-SAA4
Genes (38): ACSL4, ALDOA, ANXA1, ASPH, ATP1A1, BAIAP2L1, BNC2, CACTIN, CAPRIN1, CCT7, CD9, CLINT1, CNDP1, EEF1D, ERH, F9, GOT2, HNRNPA1, HSPE1, IDE, IDH2, IK, KLK7, LARP1, LIMA1, MATR3, MT-CO2, PRMT5, RPL4, S100A9, SCARB2, SLC25A6, SMAD2, SMAP1, TFRC, THOP1, TPM3, TRIM29

Column: 41467_2025_60583_MOESM1_ESM.pdf-21-Unnamed_1
Genes (31): ACTR3, AK4, CAMK2B, EIF3D, FXR1, H1-5, HDAC1, HNRNPD, HNRNPF, HNRNPL, IQGAP1, LIMCH1, LONP1, MCAM, NAMPT, OPA1, PACSIN3, PRPF4, PSMA6, PSMC3, RANGAP1, RPL15, RPL18, RPL34, SSBP1, SUGT1, TFAM, TSLIG3A, VDAC1, VIM, XAB2

Column: 41467_2025_60583_MOESM1_ESM.pdf-22-Unnamed_0
Genes (14): ATG2B, BOP1, ECHS1, GAN, GNG2, MGST2, NCAPG, PLAA, PRTN3, PSMC5, SIRT6, TUBB6, WAPL, WDR11

Column: 41467_2025_60583_MOESM1_ESM.pdf-23-TUBG1_TUBG_2
Genes (15): BUD31, CTSH, DCXR, EGFR, ELANE, ERO1A, IRS2, KIF18A, LLGL1, OAT, RCN1, RPN2, RUFY1, SCAF8, WDR74

Column: 41467_2025_60583_MOESM1_ESM.pdf-24-POLRM_T
Genes (20): ACTB, ACTC1, ACTN4, AP3S1, ATG2A, DUS3L, ECPAS, ENY2, FLNA, ITGAM, KRT72, MDH2, NUP98, PSMD5, RBBP4, RPL10, RPL17, SBSN, USP54, WDR70

Column: 41467_2025_60583_MOESM9_ESM.xlsx-FigS2a-Unnamed_0
Genes (6): ATG2A, ATG2B, WDR45, WDR45B, WIPI1, WIPI2

Column: 41467_2025_60583_MOESM9_ESM.xlsx-FigS2a-Sample_Name
Genes (6): HSPA1A, VCP, WDR45, WDR45B, WIPI1, WIPI2

Column: 41467_2025_60583_MOESM9_ESM.xlsx-FigS2a-Target_Name
Genes (8): ATG2A, ATG2B, HSPA1A, VCP, WDR45, WDR45B, WIPI1, WIPI2
